Paper: PMC12462037
Source: Rummagene, which extracts columns of genes from supplementary tables. Genes are given as human symbols even where the study used another organism, and not in the table's order.

Column: 12967_2025_Article_6687.nxml-Table_2-Target_antigens
Genes (5): CD19, CD22, PROM1, CCR7, ERBB2
